Gene lists read by software from the paper's tables and supplementary files (Rummagene). Names were converted to human gene symbols, whatever the organism studied; row order is not kept.

Genes (33): MRC2 AFF3 NAV3 PDE9A TMEM131 ISM2 TBC1D19 ACSS1 PRLHR PPP2R2B RAB37 INPP5A USH2A GOLGA8B DUS2 CD248 COL5A1 LBH HLA-DRA LMNB2 HYLS1 BRI3BP ZNF710 SYCE1L GRP NGEF ZDHHC3 MIEF2 OTOP3 GSE1 BARHL2 PNOC SPOP
Column: 13148_2021_Article_1053.nxml--Gene_allocation_or_nearest_gene; 13148_2021_1053_MOESM1_ESM.docx-1-Gene_on_which_CpG_is_allocated_or_nearest_gene
Caption: We found **4**  44 CpGs associated with AGA vs. SGA when treats birthweight as categorical variable. The coefficient estimates are the difference in % of methylation per AGA vs. SGA. In bold the CpG with the strongest effectMRC2PNOCUSH2ALMNB2TBC1D1920 kb down ERCC8AFF3GATA3-AS1COL5A1BARHL2ZDHHC3LBH2.5 kb down LOC100507274SPOPDUS2BRI3BPRAB3714,5 kb down ENSG00000258736.1ACSS1PRLHR125 kb down RBMS3150 kb down SNORA63HLA-DRAGRPINPP5APPP2R2BNGEFSYCE1LISM2ZNF7102 kb down KAT7GSE1LINC02877PDE9A30 kb down CENPFGOLGA8B5 kb up AKR1D1TMEM131MIEF2OTOP350,5 kb down MGMTHYLS1CD248NAV3

Genes (77): STIM2 MIEF2 ZNF273 ACSS1 CTNNA1 PDE9A GRP HIVEP3 MCIDAS KMT5B ACTRT2 MRC2 USH2A LMO3 HYLS1 NGEF TUT4 GOLGA8B DDX28 LBH ZNF709 TMEM179 CD248 STAM CENPF TMEM131 ISM2 SYMPK LGR4 RUNX3 ZNF710 E2F3 FAM117A ENKUR SIPA1L2 BRI3BP MGMT COL5A1 RBMS3 SNTB2 NDUFS5 MTHFD1L CENPO PPP2R2B GSC PRKAR1B LHFPL2 PTGER4 SYCE1L CCDC169-SOHLH2 AFF3 PNOC RAB37 PRLHR LMNB2 SART1 SOX14 MCPH1 ZNHIT3 SGCE MACROD1 E2F7 OTOP3 BARHL2 ISL2 RPTOR RAMP1 ZNF423 SYTL2 INPP5A CFAP46 GPR45 ELOVL7 SPOP SCN9A ZDHHC3 DMTN
Column: 13148_2021_1053_MOESM3_ESM.xlsx-Sheet1-Unnamed_7
Caption: sites, but only one with the same direction of the effect (cg22896429) (Additional file **3**)  Additional file 3. Look-up of the 87 saliva CpG sites in the PACE birthweight cord blood EWAS

Genes (32): ZNF709 STAM MCIDAS SART1 CENPO ZNF770 MACROD1 GATA3 THNSL1 HIVEP3 RAMP1 ZNF423 TUT4 ZNF273 KMT5B SIPA1L2 FOXA3 MTHFD1L SCN9A LMO3 SGCE DMTN LGR4 RPTOR ZNHIT3 GPR45 SNTB2 CTNNA1 PRKAR1B LHFPL2 SYTL2 E2F3
Column: 13148_2021_1053_MOESM1_ESM.docx-0-Gene_on_which_CpG_is_allocated_or_nearest_gene
Caption: pre‐processing of samples and data quality control can be found in the Additional File **1**  Additional file 1. DNA methylation measurement, data pre-processing, and quality control, traits associated in EWAS Atlas with 44-saliva birthweight related CpGs, traits associated in EWAS Atlas with saliva44-SGA-related CpGs

Genes (658): NFIX SCAF4 POLE SCUBE3 ACTB TCEA2 COL14A1 EMILIN1 ANXA4 ACSF3 RASSF1 TMC3 UNC5CL FBXL13 PIK3IP1 MYO15B MFHAS1 ATG13 DYRK1A SPSB1 TATDN2 KLHL31 DZIP1 DNAJB6 LPAR2 MLST8 CABCOCO1 MAML2 DLL4 LRRFIP2 TFEB SEMA4F RNF220 DMAP1 PTPRN2 RCAN1 CACNA2D3 CRTC2 MEGF6 CRISP2 PROKR1 SACK1H SLC39A13 DNTT CD7 GPRC5A RBM33 DPF1 TMC6 CCDC57 SLFN12L QSOX2 RESF1 NFIC ESAM MAP3K9 NKD2 DNMT3A COL5A1 PRPH2 RAB6B EXOC2 NT5C2 PRDM2 PARP15 EMP1 RASA3 MYBBP1A ASGR1 SKAP2 LGALS1 FAM47E PDE4B ZNF503 CDIP1 ACOX3 FOS RNF141 SEL1L HOXC4 CELF6 SKIDA1 SLC38A2 MIIP OPA1 ORMDL3 FLAD1 ABCG1 DOCK10 CCL26 SP3 MIB2 TCIRG1 KIAA0232 TCF4 TEF ACSM3 RASGEF1B NDRG1 PANX2 PLCL2 TRABD THRA FGFR3 MOB2 SETD1B SPACDR TBL1XR1 ABR MAEA TIAM2 PRDM1 CMPK2 DUSP4 ZFPM2 NDUFC2-KCTD14 MCPH1 TIGD5 DRAXIN CTTN TRAPPC9 ERCC6 NTPCR SPIDR INPP5D ZBTB20 CELF2 TANK EVI5 LMNA ARID3A ANKH TRIM36 KLF6 SCOC LLGL2 NFIA FAM91A1 CAPZB PALLD MAP1LC3B2 SUCLA2 HACL2 C1QTNF7 UBALD2 FBLN1 RUNX3 MYLK CD248 GZMB SLC1A5 SLC17A5 PATZ1 BMAL2 TNNT3 CDCP1 PALD1 MAP3K7CL MAML3 MGP ZNF438 ARHGAP12 RBFOX2 TMEM119 PPM1H FBP1 CPO SLC35H1 SKI GPR62 SLC30A7 PDE4D TBC1D1 OR51E2 CLN5 LAX1 CCR7 FBRSL1 DHCR24 SFXN3 GALNTL6 RAB11FIP2 RASGEF1A KCNC4 PRR5 MRPL44 PHACTR2 NTN3 MYB SMARCC2 MAD1L1 SLC8A1 CHID1 IL36A CFLAR RCC2 IRS2 SOCS6 ZNF688 ZBTB10 MARCHF3 SLC41A1 MAX FAM174B STXBP5 METTL21C KDM4B ST3GAL1 TRIP6 SNX29 XXYLT1 PDLIM5 ZFP36L1 SLC10A5 NELFB ATF7IP EGR1 MLLT3 SALL3 SCD FGD5 LIMD2 ADGRD1 CREB5 OXLD1 SPG7 SYT8 CHRNA6 HEXIM2 PLLP LRP5 MOGS PTPN6 RGS8 GALNT18 EHF PRIM2 ANKRD11 ANK2 ASB13 SENP2 ATP23 PMF1-BGLAP MTCL2 GLI2 LRCH4 SNX18 IGFBP3 ABTB3 RHOF SEPTIN11 DNASE1L3 SH2D2A MAST4 TIPARP OSBPL10 KASH5 ATP6V1H HTT DOCK6 TMEM65 PRKCE NTRK1 C3orf52 CAMK2D SLAMF6 CENPT PIK3C2B TCF7L2 OSBPL5 CTDSPL TREML1 ITPRIP WT1 CHFR NUDT14 SMIM13 CCDC6 SF1 SLC75A1 RARG ZBTB4 ROR1 RPE65 TRHR HOXA3 ASIC3 RPS6KA2 IKZF4 CFAP20DC SNORC MYH10 PYROXD2 IL21R ZW10 MYEOV COL4A1 ADGRG1 AMPD2 BMP6 RBMS1 IRX3 RHOU APOL3 OR4E2 WNT8A TGFBR1 PARVG IL5RA ZFYVE9 ACOT7 TOX ZNF19 EEIG2 GRM8 PBX1 KIAA1549 SORL1 N4BP2L1 COL12A1 LSP1 B4GALT1 ADGRL3 CAVIN2 P4HA2 HIC1 ITGA9 CELSR2 TRPV2 GAL GRIP1 TRMT44 TTBK1 CBFA2T3 EPHA4 MED24 LPCAT2 SOX6 SLCO3A1 RARB MRTFA RGS12 UHRF1 ENC1 GPR68 TRPM2 SFSWAP GAS7 KCTD10 LMO7 CLMP GMFG EPSTI1 BRAF RTN4RL1 FAM241A POLR1E ARPP21 FADS2 RGL1 TLDC2 ZMIZ1 CREB3L1 CLCN7 PRKD2 COL16A1 RHBG ENPP3 DAB2IP ATP4B CD82 C1orf21 ZNF274 SELP ST7 MYL4 TIMM8B TNFRSF8 LDB2 ARHGEF12 ENPEP ITGB2 TNIK LDHA ERGIC1 IBTK LOXL3 DOCK9 ZMIZ2 IL37 PALM2AKAP2 MPHOSPH9 SPOP NBEAL2 ARNT2 ARHGAP26 LAMB3 BTBD3 RIN1 CDH18 LRP8 PRF1 GNG7 UCK2 ROBO1 ZDHHC19 LRRC32 ACVR2B ALDH3A1 VWA3B NIFK MYLK4 LILRA2 STIMATE-MUSTN1 MACROD1 SMYD3 ZNG1B TIGD7 CCDC42 TSPAN2 IKBKB KCNK15 PRKCQ XRCC3 DUSP7 PACS2 ARHGEF7 PYGM CPA6 STARD9 FOXK1 NIN STAR LY86 BANP XPO7 PACC1 TEX29 COPS8 STK39 TSPOAP1 HDAC1 CDIN1 LGALSL PPBP FITM1 CSTPP1 FTO TNFRSF18 RAP1B ADARB1 TECR BRF1 MPP4 JAK1 RALGDS PILRA LENG8 SYNPO2 GRK6 FOXH1 COL18A1 ARHGEF28 KCNJ5 SOX7 PBLD TSNARE1 NHSL1 GALNT2 LTB4R PRAG1 INHBA CSNK1A1 JADE1 CCL16 AHRR KCNQ1 FLT4 VPS45 SEMA4C ASPSCR1 CIMIP2B MARCHF9 SERTAD2 FAT2 GFI1 SREBF2 STOML2 HNRNPA1 MYOM1 FBXL18 BATF3 QTGAL BOLA2 RARA MSMO1 EIF2B2 MAP4K2 RAP1GAP2 STAMBPL1 PTBP1 SEC63 POU2F1 THEM4 DYNC1H1 TRERF1 ENG EML1 CIITA NFKBIE PRR35 PAX8 TMEM201 PLAGL1 METRNL NADK TSPAN15 MCF2L MAF PLEC FAM227B KCNJ1 WNT5B TLR3 IPO13 ANTXR2 MARK2 SAMD13 CYB561 CDC42BPB NOTCH2 KRT36 SEMA6B SLC43A2 PIF1 MPEG1 GPBP1 CSGALNACT1 IRF8 PTPRF KLHDC4 ARHGEF4 TNFAIP3 BICRA ARHGAP45 CHLSN YWHAQ PDE10A PSMA1 CD48 KDM4C NAV1 GINS4 GOLGA3 RCAN2 CD84 SUCLG1 TRAF5 SLC45A1 TSC2 ATP2B1 CDC42EP1 MYO16 PTPRE IFFO1 IFT172 ARHGAP42 IGSF9 ATP10D ZNRF2 KAZN DOK4 KLF13 KDM2B HDAC9 STRA6 BICDL1 SLC12A4 FRY MMP14 DST ANAPC16 OSBPL6 TMEM239 GATD3 ATRIP HSPG2 UPK2 NDRG2 IRAG1 KCMF1 DUSP2 SPPL2B RNF182 ECI2 EFNA3 HAAO CFI SC5D TMEM235 GLS IGF1R MGRN1 CSNK1D MMP15 NRCAM PTPN14 RASSF3 PRXL2B RPTOR ZBTB46 RAI1 PRDM16 ARID1B PLAAT2 CALCA PITRM1 SMG7 ZNF697 AKAP13 ZHX2 ABCC1 DAZAP1 TAMALIN SUFU FOXO3 GRB10 PLEKHG6 THAP12 EDN1 CLPB MEST CASZ1 WEE1 LIMD1 MAP10 ZFPM1 TMEM190 DUSP10 RMDN2 NHERF2 IRF2BPL COL1A1 RADIL KCNU1 FCHO1 PLEKHG3 CARD10 IFTAP PABPC4 SIK3 EP400 TOPAZ1 CCDC88C NTHL1 AHDC1 EGFL7 CYSLTR2
Column: 13148_2021_1053_MOESM2_ESM.xlsx-Sheet_1-Unnamed_2
Caption: Of the 891 CpG sites associated with birthweight in the PACE study, 5**2**  Additional file 2. Results from the look-up of PACE findings

Paper: PMC7980592
